Paper: PMC9955384
Source: Rummagene, which extracts columns of genes from supplementary tables. Genes are given as human symbols even where the study used another organism, and not in the table's order.

Column: entropy-25-00373.nxml--Unnamed_3
Caption: are given in Table A1, Table A2, Table A3, Table A4, Table A5 and **Table A6**  List of the 57 countries belonging to the swing group in 2019. The trade currency preference of these countries is for all of them, either CNY or USD, at the end of the relaxation process. The countries are sorted by descending value of maxPc,Pc*, i.e., the maximum value between the relative import volume Pc and the relative export volume Pc*, and, in the case of a tie, by descending value of Pc*. The blue colored countries belonged to the USD group in 2010. The countries are represented by their ISO2 codesDKNOSKROFIPTILSIGREGBGDZMALTRS
Genes (8): CALR, CFI, DKK1, DOLK, F2, LTA, PODXL2, SI
